Source: Rummagene, which extracts columns of genes from supplementary tables. Genes are given as human symbols even where the study used another organism, and not in the table's order.

Genes (11): DBN1 CALHM2 CCDC8 FCGRT ADGRG1 DCTN2 ADA TLE5 FHL3 FAM50B FNDC4
Column: 41467_2020_18817_MOESM1_ESM.docx-7-First_metanode_group_genes
Caption: L3: 3,343 genes did not exhibit distinct enrichment patterns for cancer-promoting annotations (Supplementary Fig. **1a**)  Supplementary Information

Genes (12): TAMALIN GADD45G KRT18 LAMA5 NES GPR68 GGA2 NOTCH1 ITGA5 MID1IP1 GSTM4 ITPKB
Column: 41467_2020_18817_MOESM1_ESM.docx-7-First_metanode_group_genes_1
Caption: L3: 3,343 genes did not exhibit distinct enrichment patterns for cancer-promoting annotations (Supplementary Fig. **1a**)  Supplementary Information

Genes (12): NPEPL1 CAVIN3 SELENON PLTP PARVB SLC22A23 RASIP1 ROBO4 SIGIRR SLC16A5 PDGFRB NOTCH4
Column: 41467_2020_18817_MOESM1_ESM.docx-7-First_metanode_group_genes_2
Caption: L3: 3,343 genes did not exhibit distinct enrichment patterns for cancer-promoting annotations (Supplementary Fig. **1a**)  Supplementary Information

Genes (9): TCF7L1 VPS51 TRPV2 TBX2 TIPE1 ZNF467 SPRY1 DENND2B SPHK1
Column: 41467_2020_18817_MOESM1_ESM.docx-7-First_metanode_group_genes_3
Caption: L3: 3,343 genes did not exhibit distinct enrichment patterns for cancer-promoting annotations (Supplementary Fig. **1a**)  Supplementary Information

Genes (7): MVP CLIC3 CAPG ENG IER2 DDAH2 PLK3
Column: 41467_2020_18817_MOESM1_ESM.docx-7-First_metanode_group_genes_4
Caption: L3: 3,343 genes did not exhibit distinct enrichment patterns for cancer-promoting annotations (Supplementary Fig. **1a**)  Supplementary Information

Genes (7): TEAD2 SEMA4B STING1 S100A4 VEGFB SERPING1 TNFRSF14
Column: 41467_2020_18817_MOESM1_ESM.docx-7-First_metanode_group_genes_5
Caption: L3: 3,343 genes did not exhibit distinct enrichment patterns for cancer-promoting annotations (Supplementary Fig. **1a**)  Supplementary Information

Genes (16): ANGPTL4 ALDOC ADM AXL BNIP3 APLN BBC3 BCL2 ABCF2 ARG2 ABI1 ACP5 AKAP12 ARG1 AREG ACACA
Column: 41467_2020_18817_MOESM1_ESM.docx-8-Canonical_HIF-2α_target_genes_defined_by_IPA
Caption: L3: 3,343 genes did not exhibit distinct enrichment patterns for cancer-promoting annotations (Supplementary Fig. **1a**)  Supplementary Information

Genes (15): CKMT2 CITED2 CEMIP CAT CCR2 CHKA CKB CDC42EP5 CAV1 CLDN1 CKM CCR5 C1QA CA9 CDCP1
Column: 41467_2020_18817_MOESM1_ESM.docx-8-Canonical_HIF-2α_target_genes_defined_by_IPA_1
Caption: L3: 3,343 genes did not exhibit distinct enrichment patterns for cancer-promoting annotations (Supplementary Fig. **1a**)  Supplementary Information

Genes (16): DTX1 EIF5A CCN2 EPAS1 CLK3 EGLN3 CORO1A CYP51A1 EPO EDN1 CYBRD1 FAM13A ENO2 ENO1 EGFR CNKSR2
Column: 41467_2020_18817_MOESM1_ESM.docx-8-Canonical_HIF-2α_target_genes_defined_by_IPA_2
Caption: L3: 3,343 genes did not exhibit distinct enrichment patterns for cancer-promoting annotations (Supplementary Fig. **1a**)  Supplementary Information

Genes (16): FHL1 FLT1 GALR2 HAMP FASN FOS HMGCS1 FXN GLS GJA1 GYS2 IGFBP3 FBLN2 HLA-DRB3 GPX1 HSPA4
Column: 41467_2020_18817_MOESM1_ESM.docx-8-Canonical_HIF-2α_target_genes_defined_by_IPA_3
Caption: L3: 3,343 genes did not exhibit distinct enrichment patterns for cancer-promoting annotations (Supplementary Fig. **1a**)  Supplementary Information

Genes (16): MB MCM3AP ITIH5 KDR L1CAM ITPR1 LDLR KDM3A ITGB3 LOXL2 LOX IRS2 INHBB ITGAV MIF KDM4B
Column: 41467_2020_18817_MOESM1_ESM.docx-8-Canonical_HIF-2α_target_genes_defined_by_IPA_4
Caption: L3: 3,343 genes did not exhibit distinct enrichment patterns for cancer-promoting annotations (Supplementary Fig. **1a**)  Supplementary Information

Genes (15): MYH4 PDPK1 SERPINE1 RET NOS3 NEK8 POTEG NDRG1 NOTCH1 POU5F1 PRKCA SF3A3 SCAP NRARP PFKFB3
Column: 41467_2020_18817_MOESM1_ESM.docx-8-Canonical_HIF-2α_target_genes_defined_by_IPA_5
Caption: L3: 3,343 genes did not exhibit distinct enrichment patterns for cancer-promoting annotations (Supplementary Fig. **1a**)  Supplementary Information

Genes (16): SLC6A8 STC2 SOX9 SFTPD SOD2 SLC11A2 SOX15 SLC7A5 SREBF1 SLC2A1 SOD1 SPAG4 SPHK1 SFTPB SPACA6 SLC29A1
Column: 41467_2020_18817_MOESM1_ESM.docx-8-Canonical_HIF-2α_target_genes_defined_by_IPA_6
Caption: L3: 3,343 genes did not exhibit distinct enrichment patterns for cancer-promoting annotations (Supplementary Fig. **1a**)  Supplementary Information

Genes (9): TGFA CCN5 TMEM45A TAF9B UGP2 VEGFA TEK WNT1 WNT10B
Column: 41467_2020_18817_MOESM1_ESM.docx-8-Canonical_HIF-2α_target_genes_defined_by_IPA_7
Caption: L3: 3,343 genes did not exhibit distinct enrichment patterns for cancer-promoting annotations (Supplementary Fig. **1a**)  Supplementary Information

Genes (7): COL11A2 ATG7 BRCA1 BMP7 CEACAM1 COL18A1 COL10A1
Column: 41467_2020_18817_MOESM1_ESM.docx-11-Cancer_stem_cell_gene_set
Caption: L3: 3,343 genes did not exhibit distinct enrichment patterns for cancer-promoting annotations (Supplementary Fig. **1a**)  Supplementary Information

Genes (7): COL1A2 CTNNB1 COL3A1 COL2A1 COL1A1 COL5A3 CSK
Column: 41467_2020_18817_MOESM1_ESM.docx-11-Cancer_stem_cell_gene_set_1
Caption: L3: 3,343 genes did not exhibit distinct enrichment patterns for cancer-promoting annotations (Supplementary Fig. **1a**)  Supplementary Information

Genes (7): DNMT1 EGF ERBB2 CTSB EGFR FGFR2 GLDC
Column: 41467_2020_18817_MOESM1_ESM.docx-11-Cancer_stem_cell_gene_set_2
Caption: L3: 3,343 genes did not exhibit distinct enrichment patterns for cancer-promoting annotations (Supplementary Fig. **1a**)  Supplementary Information

Genes (6): LIN28B IGL JAG1 KDM2B KDR KITLG
Column: 41467_2020_18817_MOESM1_ESM.docx-11-Cancer_stem_cell_gene_set_4
Caption: L3: 3,343 genes did not exhibit distinct enrichment patterns for cancer-promoting annotations (Supplementary Fig. **1a**)  Supplementary Information

Genes (7): MAPK11 MAPK13 NOS2 MAPK14 MATK MAPK1 MAPK12
Column: 41467_2020_18817_MOESM1_ESM.docx-11-Cancer_stem_cell_gene_set_5
Caption: L3: 3,343 genes did not exhibit distinct enrichment patterns for cancer-promoting annotations (Supplementary Fig. **1a**)  Supplementary Information

Genes (7): PRNP PIN1 NRP1 PTEN NOTCH3 PPM1D NRG1
Column: 41467_2020_18817_MOESM1_ESM.docx-11-Cancer_stem_cell_gene_set_6
Caption: L3: 3,343 genes did not exhibit distinct enrichment patterns for cancer-promoting annotations (Supplementary Fig. **1a**)  Supplementary Information

Genes (5): STAT3 VEGFA SQSTM1 PTK2B PTK2
Column: 41467_2020_18817_MOESM1_ESM.docx-11-Cancer_stem_cell_gene_set_7
Caption: L3: 3,343 genes did not exhibit distinct enrichment patterns for cancer-promoting annotations (Supplementary Fig. **1a**)  Supplementary Information

Genes (8): AEBP1 ASPN SUGCT BGN ADAM12 C1QTNF3 ACTA2 CDH11
Column: 41467_2020_18817_MOESM1_ESM.docx-12-Multicancer_invasiveness_signature_gene_set
Caption: L3: 3,343 genes did not exhibit distinct enrichment patterns for cancer-promoting annotations (Supplementary Fig. **1a**)  Supplementary Information

Genes (8): COL3A1 COL6A2 COL11A1 COL1A2 COL5A1 COL5A2 COL1A1 COL10A1
Column: 41467_2020_18817_MOESM1_ESM.docx-12-Multicancer_invasiveness_signature_gene_set_1
Caption: L3: 3,343 genes did not exhibit distinct enrichment patterns for cancer-promoting annotations (Supplementary Fig. **1a**)  Supplementary Information

Genes (8): CRISPLD2 COMP EPYC EDNRA DCN CTSK COPZ2 COL6A3
Column: 41467_2020_18817_MOESM1_ESM.docx-12-Multicancer_invasiveness_signature_gene_set_2
Caption: L3: 3,343 genes did not exhibit distinct enrichment patterns for cancer-promoting annotations (Supplementary Fig. **1a**)  Supplementary Information

Genes (8): FN1 ITGBL1 GLT8D2 INHBA LGALS1 FAP FBN1 GREM1
Column: 41467_2020_18817_MOESM1_ESM.docx-12-Multicancer_invasiveness_signature_gene_set_3
Caption: L3: 3,343 genes did not exhibit distinct enrichment patterns for cancer-promoting annotations (Supplementary Fig. **1a**)  Supplementary Information

Genes (8): MFAP5 LRRC15 MMP2 LUM LOX MMP11 MXRA5 LOXL2
Column: 41467_2020_18817_MOESM1_ESM.docx-12-Multicancer_invasiveness_signature_gene_set_4
Caption: L3: 3,343 genes did not exhibit distinct enrichment patterns for cancer-promoting annotations (Supplementary Fig. **1a**)  Supplementary Information

Genes (8): NUAK1 NOX4 PLAU PDGFRB NID2 PCOLCE NTM OLFML2B
Column: 41467_2020_18817_MOESM1_ESM.docx-12-Multicancer_invasiveness_signature_gene_set_5
Caption: L3: 3,343 genes did not exhibit distinct enrichment patterns for cancer-promoting annotations (Supplementary Fig. **1a**)  Supplementary Information

Genes (8): RAB31 SNAI2 SERPINF1 SFRP4 PRRX1 POSTN RCN3 SPARC
Column: 41467_2020_18817_MOESM1_ESM.docx-12-Multicancer_invasiveness_signature_gene_set_6
Caption: L3: 3,343 genes did not exhibit distinct enrichment patterns for cancer-promoting annotations (Supplementary Fig. **1a**)  Supplementary Information

Genes (8): TIMP3 THBS2 SPOCK1 VCAN SULF1 TNFAIP6 TMEM158 THY1
Column: 41467_2020_18817_MOESM1_ESM.docx-12-Multicancer_invasiveness_signature_gene_set_7
Caption: L3: 3,343 genes did not exhibit distinct enrichment patterns for cancer-promoting annotations (Supplementary Fig. **1a**)  Supplementary Information

Genes (12): ARAP3 ABI2 ABI3 ANGPTL3 AMOT ANG ACVRL1 BCAR1 BMP10 ALOX15B AIMP1 AZU1
Column: 41467_2020_18817_MOESM1_ESM.docx-13-Cell_migration_gene_set
Caption: L3: 3,343 genes did not exhibit distinct enrichment patterns for cancer-promoting annotations (Supplementary Fig. **1a**)  Supplementary Information

Genes (12): CXCR2 CD2AP CD34 CNTN4 CALCA CDH13 CCDC88A CKLF CLIC4 CD24 CX3CL1 CDK5R1
Column: 41467_2020_18817_MOESM1_ESM.docx-13-Cell_migration_gene_set_1
Caption: L3: 3,343 genes did not exhibit distinct enrichment patterns for cancer-promoting annotations (Supplementary Fig. **1a**)  Supplementary Information

Genes (12): EGFR FEZ2 FEZ1 GDNF DOCK2 ENPEP HMGCR DPYSL5 IL10 GTPBP4 IL12A GLI2
Column: 41467_2020_18817_MOESM1_ESM.docx-13-Cell_migration_gene_set_2
Caption: L3: 3,343 genes did not exhibit distinct enrichment patterns for cancer-promoting annotations (Supplementary Fig. **1a**)  Supplementary Information

Genes (12): ITGB2 IL12B CXCL8 LAMC1 ITGB1BP1 KRT2 MYH9 MDGA1 LAMB1 MIA3 ITGB1 ANOS1
Column: 41467_2020_18817_MOESM1_ESM.docx-13-Cell_migration_gene_set_3
Caption: L3: 3,343 genes did not exhibit distinct enrichment patterns for cancer-promoting annotations (Supplementary Fig. **1a**)  Supplementary Information

Genes (12): PARD6B NRTN OTX2 NRXN1 NF1 NRP1 NEXN NRXN3 NRP2 OPHN1 NF2 NRDC
Column: 41467_2020_18817_MOESM1_ESM.docx-13-Cell_migration_gene_set_4
Caption: L3: 3,343 genes did not exhibit distinct enrichment patterns for cancer-promoting annotations (Supplementary Fig. **1a**)  Supplementary Information

Genes (12): S100P PARP9 PRSS3 SAA1 PTEN RTN4 PLPP1 PLPP3 S100A2 SCG2 PLG PF4
Column: 41467_2020_18817_MOESM1_ESM.docx-13-Cell_migration_gene_set_5
Caption: L3: 3,343 genes did not exhibit distinct enrichment patterns for cancer-promoting annotations (Supplementary Fig. **1a**)  Supplementary Information

Genes (12): SFTPD SPHK1 SEMA4F SHROOM2 SLIT1 SLIT2 SHH SIAH1 SEMA3B SYK SPON2 TBX5
Column: 41467_2020_18817_MOESM1_ESM.docx-13-Cell_migration_gene_set_6
Caption: L3: 3,343 genes did not exhibit distinct enrichment patterns for cancer-promoting annotations (Supplementary Fig. **1a**)  Supplementary Information

Genes (12): TNN VCL TNFSF12 CRIPTO VEGFC UNC5C WNT1 TRIP6 TGFB2 UBB THY1 THBS4
Column: 41467_2020_18817_MOESM1_ESM.docx-13-Cell_migration_gene_set_7
Caption: L3: 3,343 genes did not exhibit distinct enrichment patterns for cancer-promoting annotations (Supplementary Fig. **1a**)  Supplementary Information

Genes (21): BIK BCL10 AIFM3 BMP2 AVPR1A BCL2L11 BCAP31 BCL2L10 BMF ATF3 BNIP3L BID BAX BCL2L2 ANKH BCL2L1 BGN BIRC3 ADD1 APP ANXA1
Column: 41467_2020_18817_MOESM1_ESM.docx-14-Apoptosis_gene_set
Caption: L3: 3,343 genes did not exhibit distinct enrichment patterns for cancer-promoting annotations (Supplementary Fig. **1a**)  Supplementary Information

Genes (21): CD38 CASP2 CD14 CD44 CCNA1 BTG2 CAV1 CASP6 CASP9 CD2 CASP4 CDC25B CCND1 CASP3 CCND2 CASP1 CD69 BRCA1 CASP8 BTG3 CASP7
Column: 41467_2020_18817_MOESM1_ESM.docx-14-Apoptosis_gene_set_1
Caption: L3: 3,343 genes did not exhibit distinct enrichment patterns for cancer-promoting annotations (Supplementary Fig. **1a**)  Supplementary Information

Genes (21): DNM1L CDKN1A CDK2 DNAJC3 CREBBP DNAJA1 DCN DDIT3 DFFA DAP EBP CTH CTNNB1 CFLAR CYLD EGR3 DIABLO DAP3 CLU CDKN1B DPYD
Column: 41467_2020_18817_MOESM1_ESM.docx-14-Apoptosis_gene_set_2
Caption: L3: 3,343 genes did not exhibit distinct enrichment patterns for cancer-promoting annotations (Supplementary Fig. **1a**)  Supplementary Information

Genes (21): GADD45A EREG EMP1 ETF1 ERBB3 F2 ENO2 FDXR GSR ERBB2 GPX1 FAS F2R FASLG GNA15 GADD45B FEZ1 GPX3 GPX4 GCH1 GSN
Column: 41467_2020_18817_MOESM1_ESM.docx-14-Apoptosis_gene_set_3
Caption: L3: 3,343 genes did not exhibit distinct enrichment patterns for cancer-promoting annotations (Supplementary Fig. **1a**)  Supplementary Information

Genes (21): IFITM3 IL1A KRT18 HSPB1 H1-0 ISG20 IER3 JUN HMGB2 IL18 IGFBP6 HMOX1 IGF2R IL1B GUCY2D IL6 HGF GSTM1 IRF1 IFNGR1 IFNB1
Column: 41467_2020_18817_MOESM1_ESM.docx-14-Apoptosis_gene_set_4
Caption: L3: 3,343 genes did not exhibit distinct enrichment patterns for cancer-promoting annotations (Supplementary Fig. **1a**)  Supplementary Information

Genes (21): PPP3R1 PLPPR4 PLCB2 PMAIP1 LGALS3 MGMT NEFH PDCD4 PEA15 LUM PPP2R5B PPT1 MCL1 MADD PDGFRB LEF1 NEDD9 PLAT MMP2 LMNA PAK1
Column: 41467_2020_18817_MOESM1_ESM.docx-14-Apoptosis_gene_set_5
Caption: L3: 3,343 genes did not exhibit distinct enrichment patterns for cancer-promoting annotations (Supplementary Fig. **1a**)  Supplementary Information

Genes (21): PTK2 SOD2 SATB1 ROCK1 RARA RNASEL PSEN2 PRF1 RETSAT RHOT2 RHOB SPTAN1 SAT1 SLC20A1 RELA SC5D SMAD7 SQSTM1 SOD1 TAP1 PSEN1
Column: 41467_2020_18817_MOESM1_ESM.docx-14-Apoptosis_gene_set_6
Caption: L3: 3,343 genes did not exhibit distinct enrichment patterns for cancer-promoting annotations (Supplementary Fig. **1a**)  Supplementary Information

Genes (14): WEE1 TNFRSF12A TIMP3 TOP2A TGFB2 VDAC2 TIMP1 TNF TIMP2 TSPO TXNIP XIAP TNFSF10 TGFBR3
Column: 41467_2020_18817_MOESM1_ESM.docx-14-Apoptosis_gene_set_7
Caption: L3: 3,343 genes did not exhibit distinct enrichment patterns for cancer-promoting annotations (Supplementary Fig. **1a**)  Supplementary Information

Genes (25): ACVR1B CCND2 ABAT APAF1 BAX ABHD4 BTG1 ANKRA2 AK1 ATF3 ALOX15B ABCC5 BAK1 APP ADA CCND3 CCNK AEN CASP1 BTG2 COQ8A CCNG1 BMP2 BAIAP2 BLCAP
Column: 41467_2020_18817_MOESM1_ESM.docx-15-P53_pathway_gene_set
Caption: L3: 3,343 genes did not exhibit distinct enrichment patterns for cancer-promoting annotations (Supplementary Fig. **1a**)  Supplementary Information

Genes (25): DDIT4 DEF6 CDKN1A DGKA CEBPA CDK5R1 CDH13 CTSD CGRRF1 DCXR CCP110 DDB2 CSRNP2 CTSF DNTTIP2 CDKN2A EI24 CDKN2B CDKN2AIP CD81 DDIT3 DRAM1 CYFIP2 CLCA2 CD82
Column: 41467_2020_18817_MOESM1_ESM.docx-15-P53_pathway_gene_set_1
Caption: L3: 3,343 genes did not exhibit distinct enrichment patterns for cancer-promoting annotations (Supplementary Fig. **1a**)  Supplementary Information

Genes (25): FAS EPS8L2 EPHX1 HEXIM1 ERCC5 H1-2 GLS2 GM2A H2AC25 EPHA2 FOS FAM162A FGF13 HBEGF H2AJ GADD45A RACK1 HDAC3 FOXO3 GPX2 F2R HINT1 FDXR FBXW7 FUCA1
Column: 41467_2020_18817_MOESM1_ESM.docx-15-P53_pathway_gene_set_2
Caption: L3: 3,343 genes did not exhibit distinct enrichment patterns for cancer-promoting annotations (Supplementary Fig. **1a**)  Supplementary Information

Genes (25): IER3 ELP1 KLK8 JAG2 IFI30 LDHB IER5 IP6K2 MDM2 KLF4 ITGB4 JUN ISCU HMOX1 MAPKAPK3 KIF13B HSPA4L LIF HRAS KRT17 IRAG2 IL1A INHBB IRAK1 MKNK2
Column: 41467_2020_18817_MOESM1_ESM.docx-15-P53_pathway_gene_set_3
Caption: L3: 3,343 genes did not exhibit distinct enrichment patterns for cancer-promoting annotations (Supplementary Fig. **1a**)  Supplementary Information

Genes (25): NUPR1 NOL8 NOTCH1 POLH NINJ1 MXD4 PITPNC1 PERP PHLDA3 POM121 MXD1 PPM1D PPP1R15A OSGIN1 PLK3 NHLH2 PDGFA PIDD1 PLXNB2 PLK2 PCNA PRKAB1 NDRG1 NUDT15 PMM1
Column: 41467_2020_18817_MOESM1_ESM.docx-15-P53_pathway_gene_set_4
Caption: L3: 3,343 genes did not exhibit distinct enrichment patterns for cancer-promoting annotations (Supplementary Fig. **1a**)  Supplementary Information

Genes (24): PTPN14 RXRA RALGDS PTPRE RRAD PRMT2 RRP8 RCHY1 RB1 RAB40C S100A10 S100A4 RPS27L RPL18 RNF19B RAD9A RHBDF2 RAD51C RPL36 RETSAT PROCR RGS16 RPS12 RAP2B
Column: 41467_2020_18817_MOESM1_ESM.docx-15-P53_pathway_gene_set_5
Caption: L3: 3,343 genes did not exhibit distinct enrichment patterns for cancer-promoting annotations (Supplementary Fig. **1a**)  Supplementary Information

Genes (25): STEAP3 SERTAD3 SLC3A2 STOM SLC7A11 SP1 SLC35D1 SDC1 SEC61A1 TCHH TAP1 TM7SF3 ST14 TCN2 TAX1BP3 TGFA SFN TM4SF1 SOCS1 SAT1 SERPINB5 SPHK1 SESN1 SLC19A2 TGFB1
Column: 41467_2020_18817_MOESM1_ESM.docx-15-P53_pathway_gene_set_6
Caption: L3: 3,343 genes did not exhibit distinct enrichment patterns for cancer-promoting annotations (Supplementary Fig. **1a**)  Supplementary Information

Genes (25): TXNIP TRAFD1 VAMP8 ZFP36L1 TOB1 ZBTB16 WWP1 TPD52L1 TP53 ZMAT3 WRAP73 VWA5A TSPYL2 TP63 TPRKB TRIAP1 TSC22D1 TNFSF9 TRIB3 UPP1 ZNF365 VDR TNNI1 XPC TRAF4
Column: 41467_2020_18817_MOESM1_ESM.docx-15-P53_pathway_gene_set_7
Caption: L3: 3,343 genes did not exhibit distinct enrichment patterns for cancer-promoting annotations (Supplementary Fig. **1a**)  Supplementary Information

Genes (49): ACSM3 AADACL3 ACTRT2 C8orf58 C1QL1 CA12 STPG4 ARLN CACNA2D4 ADAMTS16 ARHGEF33 BNIP3 C1orf185 AP4M1 AHSP AMELY CACNB1 ALDH5A1 CA3 TEDC1 BNIP3L ANG AQP4 IL40 BTN3A1 ARFGEF3 CARD9 ADIG CARD19 CA9 ALDH3B1 STPG3 ABCB6 ASCL2 ATG9A C2orf81 ADRA1D ACTN3 ACTR1B AXL AGPAT3 SEM1 ALDOC BHLHE41 BIK AQP12B ATCAY AGBL1 C9orf152
Column: 41467_2020_18817_MOESM5_ESM.xlsx-siHIF1A_downregulated_genes-siHIF1A_downregulated_genes
Caption: to compare downstream pathways affected by HIF-1α and HIF-2α, respectively via transcriptome analysis in SW1**3**  Supplementary Data 3

Genes (47): CDKN1B CCDC88C DEDD CXCR2 CD101 CCL28 CLEC12A CCDC120 CTNND2 CCSAP EFCAB14 HDHD5 DNAJB2 CCNG2 DGCR2 COX20 DPYSL4 CBLN2 COMP DMPK CCM2L DALRD3 DYNLRB2 DHRS13 CES3 ECHDC2 CXCL5 CD3D EZHIP DDX41 DMGDH CRTAC1 DCAF11 CLEC3B CRLF2 DPEP1 CSNK2A2 EFNA3 DHRS2 CNTNAP2 CEACAM6 EFNB2 CRMP1 EID2B CIART DPPA2 DRD2
Column: 41467_2020_18817_MOESM5_ESM.xlsx-siHIF1A_downregulated_genes-Unnamed_1
Caption: to compare downstream pathways affected by HIF-1α and HIF-2α, respectively via transcriptome analysis in SW1**3**  Supplementary Data 3

Genes (47): F2RL3 GMPPA HDGFL2 GLRX GYS1 GADD45G FAM117B EPO GPI EPAS1 FAM162A FZD8 GOLGA8O FAM149A HELB GJA3 RTL8A FABP6 FAM222B GHRHR FANK1 FBXL22 GOLGA1 FBXO27 GRIN3A PHETA2 GLTP FUT1 RTL8C GJB4 GOLGA6D FEV FOXD4 EXPH5 GATA5 EPB41L1 RIPOR3 ENO1 GOLGA8N EXOC3L2 GPR149 FBRSL1 MIMS1 FSTL4 GABARAPL1 GPR146 FGFRL1
Column: 41467_2020_18817_MOESM5_ESM.xlsx-siHIF1A_downregulated_genes-Unnamed_2
Caption: to compare downstream pathways affected by HIF-1α and HIF-2α, respectively via transcriptome analysis in SW1**3**  Supplementary Data 3

Genes (44): KIAA0513 IGFBP3 CILK1 HHIPL2 KCTD11 KDM4C KRT23 ITGA5 LGR6 IL12B KDELR3 IGF2R HOMER1 INHBA HSD17B1 IYD KRT14 HOXA3 IGDCC4 HRCT1 KDM5B SHISAL1 LGALS9C HK1 INSIG2 KCNJ6 KLHDC7A KANK3 LCN2 IGSF23 LCE2A HIF1A PLAAT1 KCNK4 HOXC13 IRF8 LAMA2 IPMK ING2 KIAA1614 KRTAP1-5 HILPDA ITPKA KLF2
Column: 41467_2020_18817_MOESM5_ESM.xlsx-siHIF1A_downregulated_genes-Unnamed_3
Caption: to compare downstream pathways affected by HIF-1α and HIF-2α, respectively via transcriptome analysis in SW1**3**  Supplementary Data 3

Genes (42): NOTUM LRRC3 PADI3 LPAR6 NES MXI1 TMT1A MOB3A MFSD6 NMB EEF1AKMT3 NRN1 MNT NOG MEOX1 OR1S1 NTN3 MNDA NGFR LRRC57 NTF4 OR9A2 LMOD2 NKX2-4 NUPR2 MUC1 NFIX NCOR2 OR4C12 LMLN MT1G MAPK15 OR3A3 NXPH3 NDRG1 OR51M1 NACC1 P2RY2 P4HA2 OR10G9 P3H1 LRIG1
Column: 41467_2020_18817_MOESM5_ESM.xlsx-siHIF1A_downregulated_genes-Unnamed_4
Caption: to compare downstream pathways affected by HIF-1α and HIF-2α, respectively via transcriptome analysis in SW1**3**  Supplementary Data 3

Genes (46): RELL1 RBBP8NL PTH PHACTR1 RNASE1 PALM PGK1 R3HDML PFKFB4 PPP1R13L PAQR5 PSG3 QRFP PIP5KL1 PIK3IP1 POFUT2 PLXNA3 PFKP RAP2A RAB40B RASA4B RASSF2 RAB38 RGS11 PDLIM4 PFN2 PNRC1 PTPRCAP RNF24 RAB17 PLAGL1 PGM1 PCGF3 PTH1R PSAPL1 LGALS13 PRELP PLOD1 REEP1 PTGER4 PTGFRN PLEC RNF144B RNF187 RELB PCSK6
Column: 41467_2020_18817_MOESM5_ESM.xlsx-siHIF1A_downregulated_genes-Unnamed_5
Caption: to compare downstream pathways affected by HIF-1α and HIF-2α, respectively via transcriptome analysis in SW1**3**  Supplementary Data 3

Genes (45): SLC25A23 SIGLEC10 STC2 SNCB TEX19 TCAF2 STKLD1 SERPINA10 SPATA22 SPPL2B SNTB1 SPIN4 SIGLEC8 TBX1 TIMM22 SRM SOX12 SLC25A4 SLC38A8 TMEM139 SDK1 SYDE1 SDK2 SERPINA4 SLC1A1 SEC61A1 SYCE1 SIRT2 SEC24A RORA SMIM10L2B SRD5A3 SEMA7A SNX12 SLC7A5 SIM1 SLC7A10 SOSTDC1 RRBP1 SGSM2 SLC35E1 TIE1 SYNGR4 SSX7 TET2
Column: 41467_2020_18817_MOESM5_ESM.xlsx-siHIF1A_downregulated_genes-Unnamed_6
Caption: to compare downstream pathways affected by HIF-1α and HIF-2α, respectively via transcriptome analysis in SW1**3**  Supplementary Data 3

Genes (39): TMEM214 UBE2Q1 ZNF395 VCL WDR45B ZNRF1 TYW1 TTC13 ZBED1 WASL TVP23B ZNF23 WBP1 TMEM186 TNS1 VKORC1 TNFRSF12A TREX2 TREM1 UBAP1L TTLL10 ZBTB16 ZMYM2 ZNF845 ZNF215 TMEM45A ZNF408 WDTC1 TMTC3 ZDHHC9 WSB1 TRPM2 TP53INP1 TP53INP2 ZNF671 TREH TPSB2 TPPP3 ZNF544
Column: 41467_2020_18817_MOESM5_ESM.xlsx-siHIF1A_downregulated_genes-Unnamed_7
Caption: to compare downstream pathways affected by HIF-1α and HIF-2α, respectively via transcriptome analysis in SW1**3**  Supplementary Data 3

Genes (31): BNIP3 ALDH5A1 ASMTL ACOXL BRMS1L C2CD2 ALG10 ANXA8L1 DEPP1 DNAAF9 ERG28 ATG9A FAM241A ACAT2 ADIRF ANTXR1 ADIG ANKRD52 BNIP3L ALDH2 ATOH8 ARL6IP5 ABHD12B ASB14 ADRB3 APPBP2 BSDC1 BHLHA15 ATP2B4 ARF1 BMP8A
Column: 41467_2020_18817_MOESM5_ESM.xlsx-siEPAS1_downregulated_genes-siEPAS1_downregulated_genes
Caption: to compare downstream pathways affected by HIF-1α and HIF-2α, respectively via transcriptome analysis in SW1**3**  Supplementary Data 3

Genes (29): CTRL CALD1 CCL4L2 BICDL2 SEM1 CASKIN1 CGB8 CXCL5 CAPN8 CYSTM1 CFL2 CHCHD2 CCDC185 DLX2 CD164 DDIT4 CLEC12A CTSK CLDN7 DHCR7 DEFB1 CTXN1 COL5A1 CLEC3B CST9 CD99 CREBL2 CREBRF C5orf58
Column: 41467_2020_18817_MOESM5_ESM.xlsx-siEPAS1_downregulated_genes-Unnamed_1
Caption: to compare downstream pathways affected by HIF-1α and HIF-2α, respectively via transcriptome analysis in SW1**3**  Supplementary Data 3

Genes (25): GALNT1 EIF4EBP2 ESM1 FBXL22 EFNB3 DMRTC1B ENG DTNA FN1 FKBP6 FOXJ1 FOXD4L5 FOXH1 FGF19 GADD45B ELK3 EID1 FARP1 ERRFI1 FMOD FDFT1 EPAS1 ERLIN2 GJA8 GFRA2
Column: 41467_2020_18817_MOESM5_ESM.xlsx-siEPAS1_downregulated_genes-Unnamed_2
Caption: to compare downstream pathways affected by HIF-1α and HIF-2α, respectively via transcriptome analysis in SW1**3**  Supplementary Data 3

Genes (28): INHBA HS2ST1 KLF11 GPR180 HYOU1 HEG1 HSD17B1 H4C9 IL6ST KHDC3L KLRG2 GOLGA8S KLHDC1 HSDL1 GM2A IGFBP3 ID1 KRT23 ITGA6 KLK15 HGSNAT HACE1 KCNH7 KRTAP10-10 KLF2 HIPK3 HRCT1 KLHDC3
Column: 41467_2020_18817_MOESM5_ESM.xlsx-siEPAS1_downregulated_genes-Unnamed_3
Caption: to compare downstream pathways affected by HIF-1α and HIF-2α, respectively via transcriptome analysis in SW1**3**  Supplementary Data 3

Genes (26): DNAAF11 MEX3C MC3R NOL7 MBOAT1 LRP12 LOX NINL LCLAT1 LRFN2 MASP1 NRAS MXRA5 MYO10 MAB21L3 NRN1 LZIC N4BP2 MPZL1 NAA40 NFIX KRTAP20-2 MSMO1 MUC5AC LSS MAGT1
Column: 41467_2020_18817_MOESM5_ESM.xlsx-siEPAS1_downregulated_genes-Unnamed_4
Caption: to compare downstream pathways affected by HIF-1α and HIF-2α, respectively via transcriptome analysis in SW1**3**  Supplementary Data 3

Genes (29): OR52R1 PSAT1 PDLIM2 RAB3B PDSS2 RARB RCC2 PLEKHG4 OR10A4 PRPH PPIAL4A PGBD5 PLOD2 PIK3IP1 PCGF3 LGALS13 PSG3 PLA2G15 OR5AN1 PRRC2B RANBP3L QKI OR1S1 RABAC1 PREPL OR4C12 OSTM1 POTEC OR7C2
Column: 41467_2020_18817_MOESM5_ESM.xlsx-siEPAS1_downregulated_genes-Unnamed_5
Caption: to compare downstream pathways affected by HIF-1α and HIF-2α, respectively via transcriptome analysis in SW1**3**  Supplementary Data 3

Paper: PMC7538956 (part 1 of 3)
